Paper: PMC9619305
Source: Rummagene, which extracts columns of genes from supplementary tables. Genes are given as human symbols even where the study used another organism, and not in the table's order.

Column: mmc3.xlsx-NonSynonymous_pathogenic_genes-Unnamed_5
Caption: Pathogenic predictions (**Table S2**)  Table S2. Diseases associated with genes bearing predicted pathogenic for nonsynonymous variants and genes bearing non-conserved (C-score above 20) UTR3 and UTR5 variants in AP, according to DisGeNET database, related to Figure 4
Genes (744): A2M, AAGAB, ABCA1, ABCB4, ABCC2, ABHD5, ACAT1, ACTN2, ADAM9, ADD1, ADGRG6, ADGRV1, ADIPOQ, ADRB2, AFG3L2, AFP, AGA, AGBL1, AGL, AGPS, AHI1, AKAP9, ALDH18A1, ALDH3A2, ALDH5A1, ALG11, ALG8, ALMS1, ALOXE3, ALS2, AMBN, AMPD1, ANK2, ANK3, ANKK1, ANKRD26, ANKS6, ANLN, ANO3, ANTXR2, AP1S3, AP4B1, APCS, APOB, APOL4, APPL1, ARCN1, ARHGAP31, ARHGEF10, ARID1A, ARID1B, ARL13B, ARMC9, ARSB, ASPH, ASPM, ASXL1, ASXL3, ATF6, ATIC, ATL1, ATM, ATN1, ATP1A2, ATP6V0A2, ATP6V1A, ATP7B, ATP8A2, ATXN10, B3GALNT2, BAAT, BARD1, BBS10, BBS12, BBS7, BCL11A, BCO1, BMP2, BMPR2, BRAF, BRCA2, BRDT, BTD, BTNL2, C2CD3, C5, C6, C7, C8A, CACNB2, CAMTA1, CAPN3, CARD11, CASP10, CASQ2, CAST, CAT, CC2D2A, CCDC50, CCR2, CD2AP, CD36, CD4, CDH23, CDK6, CDON, CENPE, CENPF, CEP104, CEP120, CEP135, CEP290, CEP57, CEP63, CEP78, CERKL, CFAP44, CFAP53, CFB, CFHR5, CFTR, CHAT, CHD8, CHRNA5, CHSY1, CHUK, CIB2, CIT, CKAP2L, CLDN1, CLMP, CLP1, CNGA1, COCH, COG1, COL11A2, COL12A1, COL1A2, COL25A1, COL3A1, COL4A1, COL4A3, COL4A4, COL6A3, COL9A1, COPA, CPAP, CPN1, CPOX, CPT2, CR1, CR2, CRBN, CREBBP, CSPP1, CTHRC1, CTNNA3, CTNNB1, CTSC, CWF19L1, CXCR1, CYLD, CYP2C9, CYP2U1, CYP4F22, CYP4V2, DCAF17, DCC, DCDC2, DCN, DEPDC5, DGUOK, DIAPH1, DIAPH3, DIP2B, DISC1, DLAT, DLD, DMGDH, DMXL2, DNA2, DNAH11, DNAH5, DNAJC19, DNAJC21, DOCK2, DOCK7, DOCK8, DPYD, DPYS, DRC1, DRC2, DSC2, DSC3, DSE, DSG1, DSG4, DSP, DSPP, DST, DSTYK, DTNA, DYM, DYNC1H1, DYSF, EBF3, EDN1, EFHC1, EHBP1, EHHADH, EHMT1, EIF2B2, EIF2B5, EIF4G1, ELP1, ELP2, ENAM, ENTPD1, EOGT, EP300, EPB41, EPHB2, EPHX1, EPHX2, EPX, ERBB4, ERCC4, ERCC5, ERCC6L2, ETFA, EVC, EVC2, EXPH5, EXT2, EYS, F5, FAM161A, FAM20A, FANCC, FANCD2, FANCI, FANCL, FAT4, FBN1, FBP1, FBXO38, FERMT1, FGB, FGD4, FGF5, FGG, FKBP5, FKTN, FLAD1, FLG, FLNB, FLVCR1, FMO3, FN1, FOXP1, FRAS1, FREM1, FREM2, FRZB, FUCA1, GABRG2, GAD1, GALC, GALNT12, GATM, GBA2, GCLC, GCNT2, GFPT1, GLRA1, GNE, GNPTAB, GORAB, GPD1L, GPD2, GPSM2, GRHL3, GRIP1, GRM1, GUCY2C, GUF1, HADH, HECW2, HERC1, HERC2, HEXB, HFM1, HIVEP2, HMCN1, HMGCR, HMGCS2, HMMR, HPS3, HPS4, HPS5, HPSE2, HSD17B4, HSPB3, HSPG2, HTT, HYDIN, IARS2, IFNAR2, IFNG, IFT122, IFT172, IFT43, IFT80, IGF2R, IL12RB1, IL17F, IL23R, IL2RA, IL31RA, IL4R, IL6R, IL7R, IMPG2, INVS, IRAK4, ITGA8, ITGB3, ITGB6, ITPR1, ITPR2, IYD, KALRN, KANK1, KANSL1, KAT6A, KAT6B, KCNB1, KCNE2, KCNH1, KCNJ1, KCNJ10, KCNJ13, KCNMA1, KCNN4, KCNQ5, KDM1A, KDR, KERA, KIAA0586, KIAA0753, KIDINS220, KIF1B, KIF21A, KIF5A, KIF5C, KITLG, KL, KLF11, KMT2A, KNL1, KREMEN1, KRT12, KRT25, KRT75, LAMA1, LAMA2, LAMA3, LAMA4, LAMB1, LAMB3, LAMC2, LDLR, LEPR, LIG4, LIPI, LMOD3, LOXHD1, LPP, LRBA, LRP2, LRP5, LRP6, LRP8, LRRK2, LRTOMT, LYST, LYZ, MAGI2, MALT1, MAML2, MANBA, MAP3K20, MAP3K7, MAPKBP1, MBD5, MC3R, MCCC2, MCEE, MCM9, MCPH1, MDM2, MECOM, MED13L, MED23, MEF2C, MEGF10, MERTK, MET, MKKS, MKS1, MLH1, MLH3, MMP1, MMP13, MMP20, MMP3, MPDZ, MPO, MRAP2, MRPL3, MRPL44, MRPS16, MRPS22, MS4A2, MSH2, MSR1, MTO1, MTR, MTRR, MUSK, MYBPC1, MYH11, MYH14, MYH2, MYH7, MYLK, MYO18B, MYO1E, MYO3A, MYO6, MYOT, MYPN, NARS2, NAT2, NBAS, NBN, NCF2, NDRG1, NDST1, NDUFA10, NDUFA12, NDUFA9, NDUFAF6, NDUFS1, NEB, NECTIN4, NEK1, NEK9, NEUROD1, NEXN, NFIA, NIPBL, NLRC4, NLRP1, NLRP7, NME8, NOS2, NOTCH2, NPC1, NPHP3, NPR2, NPSR1, NR1H4, NR4A3, NRXN1, NUBPL, NUP155, NUP205, OAS1, ODAD1, ODAD2, OLR1, OSMR, OTOG, OTOGL, OTUD6B, OXCT1, P3H1, PADI3, PADI4, PAH, PALB2, PCCB, PCLO, PDE10A, PDE11A, PDE3A, PDE6A, PDGFRA, PDYN, PEX1, PEX2, PGM1, PGM3, PHYH, PIGN, PIGO, PIGT, PIK3R1, PIKFYVE, PJVK, PKD1L1, PKD2, PKHD1, PLCE1, PLCZ1, PLG, PLK4, PLN, PNPLA8, POLR1D, POLR3B, POMT1, POU6F2, PPARA, PPP2R1B, PRDM5, PRDM6, PRICKLE1, PRIMPOL, PRKD1, PRKDC, PRKRA, PROK2, PROKR2, PROM1, PRPF3, PRPF8, PSMB8, PSPH, PTPN1, PTPRJ, PTPRO, PTPRQ, PTPRZ1, PXDN, PYGL, RAB3GAP2, RAD50, RAD51C, RAG2, RASA1, RB1, RB1CC1, RBBP8, RBM12, RBM20, RCBTB1, RELN, RFX6, RGS9, RHCE, RIMS1, RIPOR2, RNASEL, RNF125, RNF135, ROBO2, RP1, RPGRIP1, RPGRIP1L, RSPH4A, RTTN, RUBCN, RYR2, SACS, SAG, SAMD9, SAMD9L, SCGB3A2, SCN10A, SCN11A, SCN9A, SCP2, SEC23B, SEC24D, SELE, SEMA3E, SERPINB8, SERPINC1, SERPIND1, SETBP1, SETD2, SETD5, SETX, SHOC2, SI, SIL1, SIM1, SLC12A1, SLC12A6, SLC14A1, SLC17A5, SLC24A5, SLC25A12, SLC26A2, SLC26A4, SLC2A2, SLC30A10, SLC30A8, SLC30A9, SLC33A1, SLC36A2, SLC3A1, SLC45A2, SLC6A20, SLC9A9, SLCO1B1, SLFN14, SLX4, SMC3, SMCHD1, SOBP, SOS2, SPAG1, SPART, SPAST, SPECC1L, SPINK5, SPRED1, SPTA1, SPTAN1, SPTB, SRCAP, STAMBP, STAT2, STAT5B, STOX1, STT3B, SUCLG1, SYNE1, SYNE2, SYT14, TAB2, TAF15, TAP2, TBC1D20, TBC1D4, TBCK, TDRD7, TEAD1, TECRL, TECTA, TEK, TENM4, TET2, TF, TFAM, TFR2, TG, TGDS, TGFBR1, TGM3, THRA, TIMP3, TLL1, TLR2, TLR3, TLR5, TMC1, TMEM237, TMPRSS15, TNC, TNFAIP3, TNFRSF11A, TNFRSF11B, TNPO3, TOP1, TOP2A, TOR1AIP1, TPMT, TPO, TPP1, TRAF3IP2, TRDN, TRIM32, TRIM36, TRIO, TRIP11, TRIP4, TRMT5, TRPA1, TRPM1, TRPM4, TRPM6, TSHR, TTBK2, TTC21B, TTC8, TTN, TTPA, TUBB1, TUBB4A, TUBGCP4, TYR, TYRP1, UBE3A, UBE3B, UBR1, UFSP2, UGT1A1, UNC80, USH2A, VANGL1, VCAN, VCL, VCP, VLDLR, VNN1, VPS13C, VPS33A, VWA3B, VWF, WDR35, WDR36, WDR72, WHRN, WNK1, WNK4, WNT5A, WNT7A, WRAP53, WRN, XDH, XRCC4, ZBTB18, ZBTB24, ZEB1, ZFAT, ZFHX3, ZFHX4, ZFPM2, ZFYVE26, ZNF644

Column: mmc3.xlsx-UTRs_pathogenic_genes-Unnamed_5
Genes (29): BCAT1, BMP4, CDC14A, CHD8, EMP2, FGFR2, GDNF, GNAS, HLA-DQA1, HNRNPU, ITCH, KCNMA1, MEF2A, NFIA, NIN, NR3C1, NRXN1, PCLO, PICALM, POU6F2, RARB, RBPJ, RIMS1, SGCD, SON, SOX5, TOR1AIP1, TRIM36, WWC1
